Paper: PMC9579276
Source: Rummagene, which extracts columns of genes from supplementary tables. Genes are given as human symbols even where the study used another organism, and not in the table's order.

Column: DataSheet1.xlsx-Table_S1-Symbol
Caption: Click here for additional data file
Genes (140): GJA1 CXCL10 MB CPT1B SQSTM1 EDNRB IL6 CD34 COL3A1 HIF1A SLC2A4 FAS GOT2 CCL2 AQP3 RABAC1 CYP1A2 LEP CALCA TGFB1 THY1 SOD3 STAT3 SMAD3 NFKBIA IL1A HMOX1 NOS2 SYK GDNF MYD88 PLAT BCL2 GPX1 PECAM1 CASP3 CAT ATP1A1 NFATC4 PNPLA2 CKMT1A SLC6A4 NFKB1 NPPB TLR4 TNF DES AFF4 ACTA2 INS GABBR1 COL8A1 LDHA HAMP CCN2 NOS3 IKBKG GCK SERPINE1 RCAN1 AQP1 CD36 RELA MIF TNNI3 GOT1 TNNT2 CYP11B2 SOD1 FOXM1 HMGCS2 ITGB2 CD74 PDK4 BMP10 NFE2L2 SELE TAGLN CYP2E1 PIM1 CD63 TP53 SLC16A7 VEGFA CS MYC GATA3 CRP SELP ANGPT2 IL18 MMP2 BAX ICAM1 PTPRC BDH2 SMAD2 UBC ALB MAP1LC3B MMP9 FOXO1 BECN1 ERN1 CORO1B PTGS2 SMAD7 CKM NOS1 LDHC IL10 CYP1B1 VCAM1 CYP2J2 SLC16A1 AURKB COL1A2 NPPC MMP3 RPS19 PRKAB1 EDN1 ACTN1 RASGRF1 SMAD4 GRIA1 PPP1CA CKMT1B ADIPOQ CKB ABCG5 ABCG8 CPT2 SLC2A1 GPT IL1B MET HSPA1A HK2 ITGAM

Column: DataSheet1.xlsx-Table_S2-Symbol
Caption: Click here for additional data file
Genes (25): SCD PC NFKB1 COX10 PI3 APOB CYP7A1 FGF21 CYP27A1 CAT IL6 IL1B CRP CETP CYP3A4 LPL PPARA CS ELOVL1 IFNG TNF CPT2 LCAT PPARG PDK4

Column: DataSheet1.xlsx-Table_S3-Gene
Caption: Click here for additional data file
Genes (253): CTNNBL1 ITGA4 NPR3 CD36 IL10 ARHGAP22 CCN2 HRAS ITGA2 EPHB2 RPE PTGS2 ALB NUTF2 NOS2 SERPINE1 LPA PSMD9 TLR4 STK38 VDR AGT LRG1 GSTT1 IL18 BCL2 FN1 ANGPT2 NLRP3 CYBB CHN2 MZB1 IL1B CFH VEGFC MBL2 FLT1 LILRB1 VTN IL27 ANGPTL3 HOXB3 MYDGF VEGFA ATP6AP2 CLDN7 SYT1 HFE CLDN19 CD59 AKT1 EP300 SMPD1 SIRT3 TGFB1 STAT3 AKR1B1 PPARA GP6 ADCYAP1 SERPINF1 SLC5A2 CAPN10 SLC19A3 GABPA LRP6 DPP4 GSTM1 FGF2 LCN1 IL4 CCL2 RAC1 CTSD GAD2 TXNIP CXCR4 ROS1 KCNJ11 HP APOA1 TTR TIMP3 KNG1 SERPINA3 HIF1A KMT2D IGFBP3 P2RX7 HNF1A PLXNA2 MOK POU2F3 NOX4 SRR PDGFRB ACE2 BDKRB2 AQP4 TNF EGFR PRKCZ KCNJ10 HEMGN IRS1 EHMT1 GFER NFKB1 PIK3CD SCG3 KDR APLN REN FUCA1 SUCNR1 IGF1R PPARG RBP3 SELP PLXDC2 PRRT2 GJA1 EDN1 SIRT1 ZGLP1 CASP1 HMGA1 OCLN MAP1LC3B RMC1 AGTR1 IL6 SORD EPO IL17D GCG POSTN PARP1 RCBTB1 UCHL3 PIK3CG ANGPTL4 TXN DECR1 MFN2 KEAP1 HDAC6 VCAM1 GOLGA6A KIAA0825 IL17A HMGB1 UCP1 KLKB1 GFAP NME2 RBP4 ICAM1 NPY LMO7 MTHFR ADA2 ALDH2 AGER ENG FOXO1 NFE2L2 CAT BDNF IGF1 MMP9 CLDN1 PON1 TIMM44 LTA RELA CD34 NRP1 CTNNB1 NTN1 FGF21 OPN4 GORASP1 SP1 SOD2 CASP3 MMP2 PRL ALOX15 MAPK1 PRKCA RHO SPARC ADIPOQ RENBP PNPLA2 RBFOX1 TNC ROBO4 LGALS1 TNFSF15 NOS3 SLC2A1 PPARGC1A NOS1 NGF LIPG GH1 MAN2A1 CRP LOX SELE GLP1R TCF7L2 THBS1 AIF1 MYSM1 ACE TEK INSR AKR1A1 BDKRB1 KDM1A GAPDH PECAM1 SIRT6 PTX3 GHRH APOE HS6ST3 PRKCB MAPK3 CD40 TBC1D4 PLG HCAR2 CNR1 CYBA PIK3CA UCP2 CORT CCN1 IL1A INS NME1-NME2 PGF POLA1 TLR2 CXCL10 WNK1 PIK3CB SOD1 SST
